Paper: PMC8478536
Gene lists read by software from the paper's tables and supplementary files (Rummagene). Names were converted to human gene symbols, whatever the organism studied; row order is not kept.

Column: BMRI2021-6673125.nxml--Genes
Caption: normal pancreatic tissues in the Oncomine database. The results shown in Supplementary 1 and **Table 1**  The mRNA expression levels of the UGT1A family in PC and normal tissues (Oncomine)UGT1A1UGT1A3UGT1A6Pancreatic carcinomaUGT1A8UGT1A9
Genes (5): UGT1A8 UGT1A9 UGT1A3 UGT1A6 UGT1A1
